Gene lists read by software from the paper's tables and supplementary files (Rummagene). Names were converted to human gene symbols, whatever the organism studied; row order is not kept.

Genes (8): TIMP4 MMP12 MMP9 MMP13 TIMP1 MMP2 MMP7 TIMP3
Column: cancers-06-00366.nxml--MMP_TIMP_nomenclature
Caption: prognostic value in CRC, thereby highlighting its role as a potential biomarker for CRC. **Table 1**  Prominent MMPs and TIMPs in colorectal cancer (CRC)MMP-1MMP-2MMP-7MMP-9MMP-12MMP-13TIMP-1TIMP-2TIMP-3TIMP-4

Paper: PMC3980606
